Paper: PMC10245860
Gene lists read by software from the paper's tables and supplementary files (Rummagene). Names were converted to human gene symbols, whatever the organism studied; row order is not kept.

Column: media-2.xlsx-In_at_least_1_condition-Gene_Symbol
Caption: transcription 36 hours post infection when compared to untreated cells (Fig. 1C–E and Fig. **S2**)
Genes (154): ABCB9, ABLIM3, ADGRL3, AGAP2, AHNAK2, ALDOC, ARHGAP28, ARHGAP29, BBOF1, BHLHE41, BLACAT1, BMF, C6orf15, CACNA1G, CACNG7, CAVIN2, CD34, CDH11, CDKN1B, CLMP, CNTN1, COL11A1, COL3A1, CREB3L1, CSGALNACT1, CXCL14, CYS1, DBP, DCHS2, DDIT4, DHRS2, DNAH5, DNAJC15, DPYSL3, DRD1, EBF1, EDN2, ENC1, EPHA4, EPHA5, FMNL2, FOXO6, FOXS1, GASK1B, GCNT1, GDF11, GLI1, GPC1, GPER1, GUCY1A2, H1-0, H1-10, H1-2, H2AC11, H2AC6, H2BC11, H2BC5, H4C8, HAS2, HECW2, HMGA2, HRK, ID3, IFT70A, IGFBP5, ITGB3, JAKMIP2, KCNK1, KCNMA1, KIAA1210, KRT75, L1CAM, LCTL, LMCD1, LRIG3, MAF, MARCKSL1, MBNL3, MEIS1, MFAP2, MFSD2A, MN1, MOXD1, MUC15, MXD3, MYCL, NES, NFATC2, NOS1, NPHP1, NPTXR, NRP1, NRXN3, OLFML2A, OSBPL10, PCDHB13, PCDHB8, PCLO, PDE4B, PDZRN3, PGM5, PHLDA1, PKIB, PLD5, PLEKHG1, POGLUT1, POTEF, PPM1H, PRICKLE1, PRR16, PRRT2, PRTG, PTP4A3, RAB11FIP4, RASSF4, RCAN2, RGS16, RNF150, RNF217, ROR1, SDK1, SEMA3A, SEMA3C, SESN3, SGK1, SH3TC2, SLC12A7, SLC2A12, SLC4A8, SMOC1, SNAI2, SORBS2, SOX5, SOX6, SOX9, SPEF2, SSBP2, SSPN, STRA6, TBC1D23, TEF, TMEM200A, TNFRSF11B, TSPAN13, TUBA1A, VAT1L, VWA5B2, XDH, YPEL1, ZNF503, ZNF521, ZNF608, ZXDA, ZXDB

Column: media-2.xlsx-Conserved_WT_S79A_and_H71R-Gene_Symbol
Caption: transcription 36 hours post infection when compared to untreated cells (Fig. 1C–E and Fig. **S2**)
Genes (34): ABCB9, ADGRL3, ARHGAP28, BLACAT1, CD34, CREB3L1, CXCL14, DRD1, FMNL2, FOXS1, GDF11, H1-0, H2AC6, H4C8, HAS2, IGFBP5, L1CAM, LCTL, MYCL, NES, NOS1, NPTXR, OLFML2A, PHLDA1, PRICKLE1, PRR16, RAB11FIP4, ROR1, SGK1, SMOC1, SOX6, SSBP2, SSPN, TUBA1A

Column: media-2.xlsx-Conserved_WT_and_S79A-Gene_Symbol
Caption: transcription 36 hours post infection when compared to untreated cells (Fig. 1C–E and Fig. **S2**)
Genes (13): BMF, CSGALNACT1, EDN2, ENC1, GLI1, GUCY1A2, RASSF4, RCAN2, SLC2A12, VWA5B2, YPEL1, ZNF503, ZNF521

Column: media-2.xlsx-Conserved_WT_and_H71R-Gene_Symbol
Caption: transcription 36 hours post infection when compared to untreated cells (Fig. 1C–E and Fig. **S2**)
Genes (5): C6orf15, EBF1, H2BC5, SH3TC2, TSPAN13

Column: media-2.xlsx-Conserved_H71R_and_S79A-Gene_Symbol
Caption: transcription 36 hours post infection when compared to untreated cells (Fig. 1C–E and Fig. **S2**)
Genes (16): AGAP2, CNTN1, CYS1, DNAH5, DPYSL3, H1-2, HECW2, LRIG3, NRP1, PLD5, RGS16, SEMA3A, SOX5, TBC1D23, TMEM200A, TNFRSF11B

Column: media-2.xlsx-WT_only-Gene_Symbol
Caption: transcription 36 hours post infection when compared to untreated cells (Fig. 1C–E and Fig. **S2**)
Genes (30): AHNAK2, ARHGAP29, CACNA1G, CACNG7, DBP, DHRS2, DNAJC15, FOXO6, H1-10, H2AC11, H2BC11, JAKMIP2, KIAA1210, LMCD1, MAF, MARCKSL1, MEIS1, MN1, MUC15, MXD3, NRXN3, OSBPL10, PCDHB8, PCLO, SESN3, SLC12A7, SLC4A8, ZNF608, ZXDA, ZXDB

Column: media-2.xlsx-S79A_only-Gene_Symbol
Caption: transcription 36 hours post infection when compared to untreated cells (Fig. 1C–E and Fig. **S2**)
Genes (23): ALDOC, BBOF1, BHLHE41, CDKN1B, CLMP, GCNT1, GPER1, HRK, IFT70A, MBNL3, MFSD2A, NFATC2, NPHP1, PCDHB13, PDE4B, POTEF, PPM1H, PRRT2, PTP4A3, RNF217, SPEF2, TEF, VAT1L

Column: media-2.xlsx-H71R_only-Gene_Symbol
Caption: transcription 36 hours post infection when compared to untreated cells (Fig. 1C–E and Fig. **S2**)
Genes (32): ABLIM3, CAVIN2, CDH11, COL11A1, COL3A1, DCHS2, DDIT4, EPHA4, EPHA5, GASK1B, GPC1, HMGA2, ID3, ITGB3, KCNK1, KCNMA1, KRT75, MFAP2, MOXD1, PDZRN3, PGM5, PKIB, PLEKHG1, POGLUT1, PRTG, RNF150, SDK1, SEMA3C, SNAI2, SORBS2, SOX9, XDH

Column: media-1.xlsx-In_at_least_1_condition-Gene_Symbol
Caption: as a top transcription factor activated by Vpr (Fig. 1F–G, Fig. S2 A–B and **Supplemental Files S1**)
Genes (164): ABCB1, ADRA1B, AFF3, AKR1C3, ALPP, ALS2CL, ANO2, APOL6, ARC, ARG2, ARRB1, AVPI1, B3GALT5, BCL3, BDH1, BIRC3, BOC, CACNA2D4, CAPN6, CARD11, CARD6, CCDC62, CCL26, CCN1, CCN2, CD163L1, CD274, CFAP58, CLDN1, CNTNAP1, COL13A1, COL4A4, CRACDL, CRIM1, CSF1, CTSL, CXCL16, CXCL8, CYP24A1, CYP4F11, DCLK1, DENND2C, DGKG, DNM3, DTX4, EEPD1, EFR3B, ELAPOR1, EML1, ENG, EPAS1, ERG, FAS, FGF1, FGF5, FZD5, GAB2, GBP2, GCAT, GDPD1, GEM, GFOD1, GJB3, GNAL, GNG11, GPR155, GRAMD1B, GRAMD2B, HBEGF, HK2, HSPB8, IGFBP4, IL1RAP, IL27RA, INPP1, IRF8, ITGA2, ITPR1, KCNJ8, KCNQ3, KIRREL3, LETM2, LONRF2, LPXN, LYSMD2, MAFF, MAFK, MAP3K7CL, MAP3K8, MARCHF4, MCRIP2, MS4A15, MTARC1, MYC, MYO7B, NCEH1, NCF2, NEK10, NIPAL4, NLRP5, NR4A3, PAPPA, PAPPA2, PAQR5, PCDH7, PDLIM3, PDZD2, PKD1L2, PLAU, PLEKHA7, PPARG, PPARGC1B, PPM1E, PPM1K, PRKCE, PRRG4, PSG4, PTHLH, PTPRR, RELB, SCEL, SERPINB7, SGSH, SLAMF7, SLC12A8, SLC16A7, SLC25A45, SLC29A3, SLC35E4, SLC39A8, SLC43A1, SLC43A3, SLC7A8, SLCO4A1, SMAGP, SMIM10, SMIM29, SP140, SPHK1, SPTB, SYPL2, SYTL3, TAP1, TGFBR3, TGM1, TGM2, TMCC2, TMEM154, TMEM158, TMEM38A, TMT1A, TNFAIP3, TNFRSF9, TRANK1, TRIB3, TRIM29, TRIM36, TRIML2, VAMP1, VGLL3, WT1, WWC1, XIRP1, ZNF114

Column: media-1.xlsx-Conserved_WT_S79A_and_H71R-Gene_Symbol
Caption: as a top transcription factor activated by Vpr (Fig. 1F–G, Fig. S2 A–B and **Supplemental Files S1**)
Genes (25): ABCB1, BIRC3, CARD11, CD163L1, COL13A1, CXCL8, CYP4F11, DCLK1, EML1, GCAT, GFOD1, GJB3, IL1RAP, ITPR1, LETM2, NLRP5, NR4A3, PCDH7, PRKCE, PSG4, SMIM10, SP140, SYPL2, SYTL3, TRIML2

Column: media-1.xlsx-Conserved_WT_and_S79A-Gene_Symbol
Caption: as a top transcription factor activated by Vpr (Fig. 1F–G, Fig. S2 A–B and **Supplemental Files S1**)
Genes (19): ADRA1B, ALS2CL, ARG2, CFAP58, CLDN1, EPAS1, FGF5, HK2, HSPB8, KIRREL3, MAP3K7CL, MARCHF4, MYC, NCEH1, PLAU, PRRG4, SLC35E4, SLCO4A1, WT1

Column: media-1.xlsx-Conserved_WT_and_H71R-Gene_Symbol
Caption: as a top transcription factor activated by Vpr (Fig. 1F–G, Fig. S2 A–B and **Supplemental Files S1**)
Genes (7): APOL6, GBP2, GEM, MYO7B, PPARGC1B, SLC43A1, TRANK1

Column: media-1.xlsx-Conserved_H71R_and_S79A-Gene_Symbol
Caption: as a top transcription factor activated by Vpr (Fig. 1F–G, Fig. S2 A–B and **Supplemental Files S1**)
Genes (24): AFF3, AKR1C3, ANO2, ARRB1, AVPI1, COL4A4, CXCL16, DTX4, ELAPOR1, FAS, FZD5, GAB2, GDPD1, GPR155, LONRF2, MS4A15, NEK10, PLEKHA7, PPM1E, PTHLH, SPTB, TGM2, XIRP1, ZNF114

Column: media-1.xlsx-WT_only-Gene_Symbol
Caption: as a top transcription factor activated by Vpr (Fig. 1F–G, Fig. S2 A–B and **Supplemental Files S1**)
Genes (40): ARC, B3GALT5, BDH1, CACNA2D4, CCN1, CCN2, CD274, CSF1, DGKG, DNM3, EEPD1, EFR3B, ERG, GRAMD1B, IRF8, ITGA2, KCNQ3, LPXN, MAFF, MCRIP2, MTARC1, NCF2, PAPPA, PAPPA2, PPM1K, PTPRR, RELB, SERPINB7, SGSH, SLAMF7, SLC16A7, SLC39A8, SLC43A3, SMAGP, SPHK1, TMEM154, TNFAIP3, TNFRSF9, TRIB3, VGLL3

Column: media-1.xlsx-S79A_only-Gene_Symbol
Caption: as a top transcription factor activated by Vpr (Fig. 1F–G, Fig. S2 A–B and **Supplemental Files S1**)
Genes (18): CAPN6, CRIM1, DENND2C, ENG, FGF1, GNG11, HBEGF, IGFBP4, INPP1, LYSMD2, MAFK, PAQR5, PDZD2, SCEL, SMIM29, TAP1, TRIM29, WWC1

Column: media-1.xlsx-H71R_only-Gene_Symbol
Caption: as a top transcription factor activated by Vpr (Fig. 1F–G, Fig. S2 A–B and **Supplemental Files S1**)
Genes (31): ALPP, BCL3, BOC, CARD6, CCDC62, CCL26, CNTNAP1, CRACDL, CTSL, CYP24A1, GNAL, GRAMD2B, IL27RA, KCNJ8, MAP3K8, NIPAL4, PDLIM3, PKD1L2, PPARG, SLC12A8, SLC25A45, SLC29A3, SLC7A8, TGFBR3, TGM1, TMCC2, TMEM158, TMEM38A, TMT1A, TRIM36, VAMP1
